Gene lists read by software from the paper's tables and supplementary files (Rummagene). Names were converted to human gene symbols, whatever the organism studied; row order is not kept.

Genes (5): TCF7L2, HHEX, IRS1, PPARG, ADRB1
Column: BMRI2013-394523.nxml--SNP
Caption: were: IRS1 (rs1801278), TCF7L2 (rs7903146 and rs12255372), ADRB1 (rs1801253), PPARG (rs1801282), and HHEX (rs5015480) (**Table 1**)  SNP, rs number, and GenBank numberIRS1TCF7L2ADRB1PPARGHHEX

Paper: PMC3859263
